Source: Rummagene, which extracts columns of genes from supplementary tables. Genes are given as human symbols even where the study used another organism, and not in the table's order.

Genes (14): ALKBH5, METTL16, FTO, YTHDC2, YTHDF2, HNRNPC, YTHDF3, WTAP, METTL3, VIRMA, YTHDF1, METTL14, ZC3H13, YTHDC1
Column: biomolecules-14-00514.nxml-Table_1-Enzyme

Paper: PMC11117795
